Gene lists read by software from the paper's tables and supplementary files (Rummagene). Names were converted to human gene symbols, whatever the organism studied; row order is not kept.

Genes (24): WTAP EIF4A2 RNASEH2C STAT5B TBP METTL3 MAPK11 EIF6 TRDMT1 MAPK12 PKD1 MAPK14 NOP56 FGFR1 METTL14 SLC25A37 OBSCN BEX1 SDF2 NABP1 PRP4K FGFR3 PPIB MAPK13
Column: mmc5.xlsx-Primer_list-Gene_name_human
Caption: Supporting Table S2Primer list

Paper: PMC10511813
